Paper: PMC8592530
Gene lists read by software from the paper's tables and supplementary files (Rummagene). Names were converted to human gene symbols, whatever the organism studied; row order is not kept.

Column: elife-66793-fig3-data1.xlsx-Gene_list_Fig_3F-Gene_symbol
Caption: Source data for Figure 3A–C (gene expression values measured by qPCR), Figure 3D (secreted CXCL10 values measured by ELISA), Figure 3F (gene list for GO terms) and Figure 3H (growth of S.p ST71 in the presence of peptides and extract)
Genes (28): HLA-A, DDX5, OAS2, PMAIP1, PTMS, ISG15, HELZ2, SHC1, WDR1, PLAUR, SEPTIN9, TPM3, SLC25A1, RIGI, TUBB6, IRF1, IFIT2, IFIT3, CFL1, FSCN1, ZNFX1, RPL35, ZC3HAV1, IFIT1, GNAS, NOCT, HCAR3, HCAR2
